Paper: PMC9125385
Source: Rummagene, which extracts columns of genes from supplementary tables. Genes are given as human symbols even where the study used another organism, and not in the table's order.

Column: fphar-13-903699.nxml--Genes
Caption: significance for finding precise molecular targets and developing highly selective and effective therapeutic approaches (**Table 1**)  The main factors of RNA modificationWriterMETTL3METTL14NSUNsMETTL1PUS10DKC1TERCEraserFTOALKBH5ALKBH3ReaderYTHDC2YTHDF1YTHDF2IGF2BP1IGF2BP2
Genes (13): ALKBH3 ALKBH5 DKC1 FTO IGF2BP1 IGF2BP2 METTL1 METTL14 METTL3 PUS10 YTHDC2 YTHDF1 YTHDF2
